Paper: PMC13815392
Gene lists read by software from the paper's tables and supplementary files (Rummagene). Names were converted to human gene symbols, whatever the organism studied; row order is not kept.

Column: mmc2.xlsx-S8-Unnamed_1
Genes (18): ABLIM3, ADGRL2, ALDH1A1, ATMIN, ATOH7, BMP4, COBL, EIF3E, FOXP1, FRMD4B, MACROD2, NPLOC4, PARD3B, SIX6, SLC6A20, STRN, THNSL2, TYR

Column: mmc2.xlsx-S9-Unnamed_1
Genes (8): ASB7, BCAS3, CDC42BPA, CDKN2B, CHEK2, DCDC1, SIX6, TRIOBP

Column: mmc2.xlsx-S10-Supplementary_Table_10_Genes_mapped_for_global_pRNFL_through_mBAT-combo_p-value_0_05_N_where_N_18_992_genes_tested_2_traits_tested; mmc2.xlsx-S10-Unnamed_1
Genes (19): ARL16, ATOH7, CCDC137, COBL, DHH, FAAP100, GRB10, HGS, HNRNPH3, MYPN, NMNAT2, NPLOC4, OXLD1, PBLD, PDE6G, RUFY2, SACM1L, TMEM161B, TSPAN10

Column: mmc2.xlsx-S11-Supplementary_Table_11_Genes_mapped_for_global_BMO-MRW_through_mBAT-combo_p-value_0_05_N_where_N_18_992_genes_tested_2_traits_tested; mmc2.xlsx-S11-Unnamed_1
Genes (19): ANKRD54, ASB7, ATOH7, BCAS3, CDKN2A, CDKN2B, EIF3L, GALR3, GCAT, H1-0, MNAT1, MYPN, OR4C11, OR4C16, OR4P4, PBLD, PSG4, SIX6, TRIOBP

Column: mmc2.xlsx-S12-Unnamed_1
Genes (67): AGGF1, AGRP, AQP11, AQR, ARHGAP22, ATG4D, C3orf52, CAMK2G, CENPT, CFAP70, CLDN4, COA5, CPEB3, CYP17A1, DCUN1D2, DDX6, DLGAP4, EIF4ENIF1, FAM222A, GFI1B, GPR65, H2BC11, IFT88, IL18R1, LRRC27, MAPRE1, MFSD2A, MIMS1, MRPL48, MTPAP, MTRFR, NUDT13, PAK1IP1, PBLD, PDE3B, PHF19, POGZ, RAPGEF6, RFESD, RUFY2, SASS6, SCLY, SDCBP, SEM1, SFMBT1, SH3RF1, SIAH2, SLC25A16, SLFN12L, SMG7, STK17A, STX1A, SYNC, TAB2, TAPBP, THOC7, TMEM42, TMEM87B, TTF1, UBXN4, VHL, WASF2, WDR97, WNT6, ZMIZ1, ZNF283, ZNF284

Column: mmc2.xlsx-S14-Unnamed_1
Genes (16): ADGRB1, BCAS3, H1-0, H1-4, LARS1, LSM12, MAP3K12, MTRFR, PBLD, RAPGEF6, TAPBP, TRIOBP, WASF2, WDR3, ZDHHC11, ZMIZ1

Column: mmc2.xlsx-S15-Unnamed_1
Genes (5): APPBP2, HAUS4, SIX6, TBX2, TRIOBP
